Paper: PMC11815932
Gene lists read by software from the paper's tables and supplementary files (Rummagene). Names were converted to human gene symbols, whatever the organism studied; row order is not kept.

Column: cancers-17-00335.nxml-Table_4-Common_Mutated_Genes
Genes (11): ARID1A, BRAF, BRCA1, BRCA2, CDKN2A, KRAS, PIK3CA, SF3B1, SMAD4, SMARCA4, TP53
